Paper: PMC12872016
Source: Rummagene, which extracts columns of genes from supplementary tables. Genes are given as human symbols even where the study used another organism, and not in the table's order.

Column: pone.0339928.s006.pdf-0-Amplified_gene
Genes (8): NLRP1 NLRP3 HPRT1 KEAP1 HMOX1 NLRP2 GCLC NQO1
